Paper: PMC12721125 (part 43 of 164)
Source: Rummagene, which extracts columns of genes from supplementary tables. Genes are given as human symbols even where the study used another organism, and not in the table's order.

Column: peerj-13-20467-s006.xlsx-c5_go_v2023_2_Hs_symbols-Unnamed_104
Genes (1453): MS4A1, SPDYA, BSG, RASGRP2, BTBD9, FZD3, COG4, GIMAP1, HRH4, AVPR1B, SPACA1, DRD2, CDC14B, SMURF1, SEMA3F, NOG, F11R, RNF114, OSTN, TMEM14A, PPARGC1A, VAMP7, ZMPSTE24, CNTN5, SLC20A2, HTR5A, CSNK2A2, RAG1, TIAM1, GPI, CAMK2N2, GABRG1, LHCGR, BPY2C, S100A7, PLD6, H1-0, IRGM, SREBF1, MYH14, PLCG2, MMP2, SFPQ, TP53, KRTAP10-5, UBE2V1, OLR1, MDH1B, EMX1, ATP6V1B2, MYOC, SMOC2, CACNA1I, GBA3, NCAM1, KCNK2, KCNS1, OPRPN, CPE, GSR, RUFY3, SGCA, HEATR5B, SPHK1, ICOSLG, GIT1, NRP1, FERMT2, N4BP1, ZAP70, USP36, PCDHA4, ALKBH1, MPDZ, FSTL3, GDPGP1, HECTD1, NLGN2, CDS2, ATP5ME, PDXDC1, SDHC, ASAP2, SEH1L, ULK1, FOXC2, FSHB, PTK2B, NDUFS3, MLST8, PLA2G4C, PRLHR, CASR, NDUFC2-KCTD14, LY9, TAF5L, IRS2, SLC7A5, STAT4, NRCAM, AMT, G6PD, FCHSD2, PPARA, GSPT2, PDE4D, NAGA, LAMC1, TBX3, CSK, IL12B, FGF10, DDX6, KATNB1, BAIAP2, TWF1, HADHA, ARHGEF2, DNAAF19, MITF, CCR5, DCDC2, CDK10, C4BPA, OPHN1, BANF1, NEUROG1, SCIMP, TICAM2, MARK2, ATP5PO, LYN, C18orf32, HSP90AA1, FOXJ1, ATP6V0A1, SLC15A2, ITGA4, CPT1C, EXOC8, FOSL1, TTPA, SMG8, CD300LF, ST8SIA6, MYO5A, COCH, SOX9, UBE2Q1, RAB6B, BRD2, APEH, F7, MAP9, NEUROG3, BAK1, GPLD1, MYF5, ATP6V1G2, SLC6A11, EXOSC3, QDPR, BMP7, BRCC3, TBX2, PRAG1, PTPN6, RAET1L, HLA-DRA, EGF, KLRD1, ALG14, RPS4X, CBLC, CHAMP1, PKP2, E4F1, CHRNA9, PON1, PDGFRB, SLC26A11, SACS, RB1, VASP, NEIL3, WASF2, EEF2K, SMPD3, CHMP1B, CEP19, DNAI1, PIN1, OGT, GGA3, ARRB2, NHP2, RARRES2, PTPN3, MAP3K12, ATP2A2, DEDD2, FER, BIRC2, CEP135, METTL26, PDLIM5, CC2D2A, DEPDC5, DNMT3A, SLPI, UBQLN4, IFRD1, EPHA4, RP1, ERN2, LCA5, IL10, INTS11, WIPI1, NETO2, LIFR, DRAXIN, FGFR4, PLCD1, CDYL, ITSN1, TACR2, E2F8, LNPEP, CD74, MAPKAPK2, DMC1, FZD8, PLVAP, PPP1CC, LRRK2, NSF, SMAD7, ZBTB16, CALM2, EPO, CD81, FGFBP1, CACNG2, EPHA2, RIF1, YWHAE, NSD2, CLCN4, NOP53, DERL2, MRPS30, YTHDC2, MAD1L1, RPA2, PLS1, TAF1, BST1, CASS4, BTAF1, PSEN2, PRDM12, TBCK, MYF6, KMT2E, METTL13, FES, GNG8, PDE8B, DHX29, CMTM7, GOLGA7, HOATZ, DHH, IFNG, LEO1, KCND2, POLR3G, ECPAS, CD47, HABP4, C1QTNF5, CHMP2A, LAG3, PRKCQ, GLRX, CHRM3, IGFBP2, XPNPEP3, CRNKL1, CALR, CTSL, LMAN1, SLAMF8, DPF2, SLC12A6, METTL15, RAB8B, EMILIN1, KDM1A, BLTP3B, NCKAP1L, TMEM176B, INO80C, SLC2A11, TEAD4, SPSB4, GSTP1, COPS5, RHEX, HNRNPR, ATP9A, DDX46, CAMP, IGF1R, GPR37, MYADM, ATP6V1B1, GPSM3, NKX3-1, USP11, CD4, CNOT6, CDK3, CPNE8, HNRNPK, SLC4A2, ARF5, GPR68, EFNB2, SOCS2, MCU, MLYCD, ATP13A2, EZR, EPS8L1, CD300H, PLA2G4E, IQGAP1, MCM2, UBE2I, ZFAND2B, WNK4, PSAP, LOXL2, IL36R, SLC26A5, FLOT2, CHD8, NIN, CCS, ARL3, FBXO45, C2CD5, ITGB6, MTFR1, DCC, SNCA, CXCR2, TPCN2, ALOX12B, OCEL1, NOVA1, TAP2, IFNA14, ATP5IF1, PGAM4, SLC29A4, DKKL1, PQBP1, IL40, BDKRB1, DAB2, FGF5, FCGR1A, QRFP, RALA, CD163, INTU, ATP5PD, NDE1, JMJD7, CADM3, EFCAB9, BASP1, CYP4F11, KIF2B, COLGALT1, NUP93, TP73, RHOQ, DNM2, BDH2, NPPA, KIF5A, GLI2, PCDH12, DTNBP1, MEIG1, CRABP2, LIN7C, BCAP29, PON3, SMO, MYOCD, ATF4, AMDHD2, STAT6, CREB3, GAL3ST3, PRKAA1, SERPINA2, TCTA, FAM8A1, EHMT2, TRAP1, CDK5R1, EPGN, USP30, WNT3A, TWF2, FCN1, CC2D2B, AUTS2, SMOX, ID2, SEPTIN8, FAF2, GLI3, FEZ1, GGNBP2, TWIST1, KRIT1, ZIC3, KLHL25, H4C9, TAF9, AVPR1A, CHMP7, MSX2, ARNT, ZFP36L1, EEF2, CARD8, DGUOK, ERCC2, PRSS8, ADCY6, HIPK1, DIS3L, CFHR1, CTDSPL, DNAAF11, SNAP29, AKR1B1, PARP8, VAV3, INSR, CD9, OPRM1, IRAK1BP1, USP47, SLC32A1, TBX18, PADI2, PLA2G3, RAB27A, DISC1, HLA-DPB1, RBM4, HDAC4, UGT1A8, HECW1, POU4F2, EDA, RNASE2, CLDN9, KCNK17, ZEB2, GATA3, POLE, CD2BP2, SLC25A23, EDNRB, WNK1, ATP8A1, GALNT14, KCNA2, CHMP2B, PRTN3, TMED6, TUBB8B, PCSK6, NLN, THTPA, BORA, ARHGAP4, COX11, ITGAL, TRAF6, EPS15, MTMR7, SH3RF2, CDCA8, GSTO2, BRI3BP, TAF7, CAPN2, IL1A, NTRK1, SHC1, NPM1, REG3G, LRFN5, ATP5MF, CCNQ, HMGB1, PLPP3, SCP2, SMARCD1, DDR2, PARP1, CDX1, TRMT10A, CAPRIN1, BEND3, CHCHD1, ELOB, PLK3, INO80, DHRS7C, KIF1A, RPL32, ATG16L1, SCN1A, PPIH, FURIN, BTN3A1, GRIPAP1, HTR1B, UGGT2, USP29, IL9, CLN3, TBX6, E2F1, SRC, CCL11, ARPIN, PROP1, WNT5A, GIP, PIP5K1C, CEL, IFT46, CSF3R, NCAPD2, SNX5, SORL1, ATPSCKMT, KCNH3, CCDC18, MSX1, RNF185, RAB21, NDST2, SEMA4C, SDS, TNKS2, IL4, ULK3, HOXC5, SRSF1, CCDC134, ILK, ARHGAP26, NXF2, NDRG2, GUCA1ANB-GUCA1A, RACK1, AQP7B, GJA10, BRD9, FOXP3, LZTR1, RREB1, CD84, KANK1, PRKCI, CYLD, LCAT, ERI2, CYB5A, FGB, COX6B2, CHEK2, WDR36, GCNT2, DLX1, FAH, PTDSS2, VILL, HAL, RAB35, NELL1, BECN2, TNFSF12, SUPT6H, CREG1, SLC30A6, GABARAPL1, GALNT15, PKD2, BCL2, PTPRS, CXCL11, LPAR1, ZNF830, FHOD1, BGLAP, COX6B1, SSBP3, SPART, MTHFD1L, CSNK2B, RMP64, ATP4A, SLC39A10, BAD, HRG, ARHGAP11B, MEIOB, HLA-DQA1, CUL3, NDEL1, RANGAP1, TUBB4B, MAPT, NDUFAF7, ATG2A, GRB2, EGLN2, WNT2, CENPB, ARID4A, PYCARD, DOCK4, SASS6, CD2AP, HOXD4, APPBP2, KHSRP, MYO1C, INSIG1, FGF13, NCOA1, MECP2, COBL, CCNB1, CDC5L, CLEC4M, MAP2K4, MIF, FKBP8, CARD18, ARHGAP45, FMR1, LCE1D, SHH, FSHR, SH2B1, PLCB2, BBS5, KCNJ18, SFRP5, MAD2L2, LAPTM4B, CTSD, SIRT6, RGCC, ARRDC3, NUS1, ST8SIA4, HP, SERPINB8, MEF2C, SON, CROT, FCER1G, IGF2R, FASLG, CGAS, PLXNA3, C3AR1, PEX13, LRP6, GCLC, COL21A1, WWTR1, NDUFS5, TLL1, DUSP6, GPATCH3, PCTP, TNFSF14, DNASE1L3, MTCL1, FZD6, FRMD4A, IGF1, CNN1, QKI, TMOD3, DDX4, CST9, TNFSF4, BNC1, NUDT19, PFN4, CHAT, IFNA13, ITGA2, CITED2, SIRT7, LPIN3, TLR4, ATP12A, SH3TC2, EXOSC6, PNPLA2, CAV3, CCR2, ITGA5, SNAPIN, CDKN1C, GOT1, BTBD2, CAV2, FHIT, NR0B1, ENPP4, FABP5, PTPN2, PDGFB, ITGAX, NKAP, FGF7, NDFIP2, HMGCR, CSNK2A1, CSF1, GAP43, ISG15, CDC73, TASOR2, PPP3R2, MYBBP1A, PAFAH1B1, IL1B, PCDH15, TGFB1, XKR9, AVIL, UBL4B, SLAIN1, PIK3CD, ASNS, DAXX, KPNB1, TRAM1, OR11L1, ECD, VIL1, TRPM4, CCL19, ATG5, HSPA1A, DNAH7, CBY1, LSR, P2RY1, CATSPER1, EDNRA, PDGFRA, TIMM21, CCND2, CTSG, FAF1, BMP5, SELENOK, TBX21, PSEN1, PSMA6, FGG, ZFX, NDUFB4, RIMS3, TIMM8B, STYX, UNC5C, PNPT1, PLXNA2, FGF18, KXD1, CDC25C, LILRB4, KCNN3, SP6, MTCL2, WNT16, STAT5B, KPTN, ERBIN, SCLY, CEP192, LALBA, CAD, RAP1A, CEACAM1, BUB3, IP6K3, EVI5, ARHGAP31, ATP7A, MYH15, NKX2-2, MCM5, DRD3, PIK3R1, ZNF512B, EIF4E, ITGA2B, SLC25A14, SPIRE1, PTGDS, LRRTM1, RBCK1, NDNF, IL4R, PRKD1, LRTM1, MAP3K5, SCN9A, XRN1, HFE, FUZ, PML, USP10, POLD3, TGFB1I1, CPO, RETREG3, APPL1, CCT8, ARTN, FGF2, SLC6A3, MKS1, GALNT8, SLC39A6, SRGN, HSPA8, ATCAY, PABPC1, PIN4, PXDNL, CX3CR1, LIAS, STX10, DUSP22, GEMIN6, PPP2CA, FBXO5, B3GALT5, HDAC1, TNF, NF1, CYP26B1, KCNH7, GFPT2, RGS7BP, CTNNB1, BDNF, CDH13, LIMD1, MEX3C, IDI1, CES1, USP13, CLN8, LIMK1, TMEM39A, PKHD1L1, RECQL5, DNAJC14, GATA5, TENM4, IKBKE, PCARE, SMARCA4, TMED10, IFNA6, SMAD4, DLG3, PLP1, PROM1, KERA, MAP3K13, LDHC, CCL13, SHLD1, ING2, GHRHR, EFL1, BRD7, CDH2, GATA4, NDUFA7, RCC1, SLIRP, CFAP58, IHO1, CD19, CCN3, PURA, FBXW7, SCARB1, SLC1A1, PLCB1, FEZF2, CYP1B1, AXL, RBM24, PRKAR1A, CARM1, DMAP1, L3MBTL4, CCT5, NCOR1, CISD2, APP, JAK2, DAB2IP, WDR77, CSH2, ST8SIA5, EML2, CDH4, ST6GALNAC1, PLA2G15, C9, CCDC13, SPTLC2, NOTCH1, DNMBP, CACNG7, MAP1B, SPAG1, MCTP1, TRMT10C, HNF4A, HEYL, MSH2, PLEKHB1, PRPF4, PHKA2, H4C1, VPS18, VPS33A, RAD21L1, TREM2, EPS8, PIK3C3, PEX6, PPP1R1B, BUB1B, CHMP4C, BAZ1A, LPL, INSL3, CHRNA4, ATF3, GH2, JARID2, CALD1, GDF15, SLC2A1, RARB, KCTD16, DHFR, DCTN4, HSD17B12, CD40, BIRC5, KIF20A, CTSH, COL1A2, RAMP3, GRIK4, SMAD3, IL12A, ZFYVE1, RSF1, TAOK2, CBL, CPT2, CALCR, RBPJ, PSMB1, DLG4, GPD1, GAS6, NLK, PDE5A, PROCA1, ADIPOR1, IFNA10, SMARCC2, MTMR3, UQCC5, HDGFL3, CDKN1B, CTTNBP2, CSPG5, RTEL1, BCR, NEB, SOX11, POPDC1, PRKDC, FCGR3A, NLGN4X, TYROBP, PLAA, CD38, ZWILCH, GET4, SYNCRIP, DKK1, KIF17, BAG4, NUP153, SPNS2, MRPS31, CYP7A1, PROC, AXIN2, CDC42, AVP, SMARCA5, CLTCL1, FGFRL1, BNIP3L, IPO8, SALL4, GOLPH3, HCCS, CRKL, ARHGEF7, DHDDS, DYNLT1, ATAD3B, SLC36A2, LRRC7, CBFB, SNRPG, RNASE4, DLX3, FKBP6, SREBF2, NFKBIA, CORO2B, VIPAS39, IDE, IER3, LTF, ZMYND11, COIL, PDK2, NDUFA3, WNT7A, CCBE1, LRRK1, LCE3D, HLA-DRB1, H1-1, TAFA5, NHERF2, LSM5, CGN, RUVBL2, CRYAA, LDLR, ELMOD2, ATG10, CATSPERZ, SMPD1, DUSP9, NR0B2, SLC17A2, DNA2, MERTK, ROCK1, OR1Q1, TANK, LEPR, RAC1, HMX2, GUCY2F, PDCD5, ATP6V1G3, LTBP4, CFTR, KRAS, DNM3, TGFB3, SLC26A6, TBX1, EIF2S2, KMT2A, ZNF692, MTREX, CDK16, YLPM1, ACVR1C, DDIT4, IL34, GPR15LG, FOS, ST3GAL3, SDC1, DPEP1, LIPH, IL10RB, PLA2G1B, BMPR1B, PPP6R1, ZDHHC5, BCL2L2, RPS6, DSN1, FKBP10, MSN, VAV1, CBFA2T2, ARID3C, STXBP1, SERPINF1, LCK, EZH2, KIF16B, PGR, SOX4, KRT73, APOC2, TSC1, INCENP, TAP1, FRG1, CFLAR, SHISA2, COL8A2, URI1, LTK, KLF4, FOXO3, EBI3, PTCH1, HSPD1, JUP, PARP3, EDN3, ARL2, PDX1, GJA1, SLC25A1, POLR2D, CDC50A, IL33, UBXN2A, DDX39B, SLC26A2, RAB31, TMEM182, CD177, RPL17, VPS50, ITGB3, KNL1, CACNG5, IFIT2, BAG3, SLC4A4, LARP1, CAMLG, ENPP1, SH3GL3, RPL5, NRXN2, ZNF804A, RPP38, RAB7B, MDM2, SLC15A4, ELANE, TGFBI, ASIP, HSPA5, WNT11, PTGES3, PTEN, SRPX2, DVL1, VEGFA, TACC3, MSTN, HSP90B1, TMEM259, PENK, DET1, COA8, FAAH2, TOMM70, RALB, PRKACA, COL3A1, MBTPS1, BARD1, NHERF1, TREX1, MRPL21, USP7, HACL1, KLF7, LEPROT, LHX3, STIM2, NUP62, CLIC1, POLA2, MT-ATP8, TGM3, SPACA5, STAT1, SERPINH1, BRCA2, CD200, EFNA5, RTN4, GJA4, PCK1, TNFAIP1, LETMD1, DEFB114, NHEJ1, CASP8, PDHA2, FMNL2, HTT, KCNK3, PPP3CB, OSM, MYL6B, GPX1, GP6, NIPBL, SLC38A7, NUP85, NR1H3, EREG, CHMP4A, MYO15A, F2RL1, NCK2, H2AC6, SLC38A2, TGFB2, MKKS, PLEKHH2, TDP1, PRR5L, SYK, LATS1, DBN1, CDH9, IL6ST, GPER1, CRY1, PXYLP1, CBX8, TPX2, EXPH5, RAB1B, MOS, WNT9B, PLK1, HBA2, GPS2, FGF8, MRGBP, BRK1, FCSK, MAPRE1, RHEBL1, FOXJ2, RNASEL, TRPV4, CASP3, GIGYF2, SFRP2, INPP5D, RAD9B, HSPA1B, GCNT1, CTSK, CCL21, OSGEP, CYFIP1, GNG2, DHX37, SLC8A1, RPS6KA4, SYNGR3, ENTPD5, PIAS4, EPHA1, KCNH1, SHLD2, EEF1G, CPNE5, TNFSF13B, KAT6A, COL2A1, MTG1, RSAD2, ARHGAP42, ITGA1, RTN4R, CENPF, CDCA5, LYPD1, PLD1, PRNP, NSFL1C, PRPH2, RHOB, CRY2, PTN, CCNY, CDT1, LCA5L, DDX3X, GNB1, PIWIL2, PDXP, JPT2, BORCS8-MEF2B, PPP1CA, PPM1L, BBS4, C3, COPG1, SFRP4, SLC27A2, OR1E2, PARVA, SH3KBP1, MTOR, RNF139, PI16, NUDC, GABRB3, TYR, DLL4, FLOT1, ITPKB, PLA2G4B, UBXN1, ATP2B4, JAG1, ARPC2, CENPS, MTARC2, SLC1A7, CCL14, YEATS2, MAPKAPK3, CYP27B1, OR8G5, ATP8A2, PTK6, DUOXA1, MAF, CLIC6, TRPC5, GDF2, CCNG1, RAB3B, CCNK, KIF22, DDR1, SLC2A10, CD44, NLGN3, CELF4, ARK2N, CYP2C8, BAX, HNRNPA1L2, CDH1, SRF, SIRT2, PROX1, ECHDC1, TAF10, EGFR, MBD1, RXRG, HBA1, DUT, GHRH, FFAR3, NUPR1, SMYD2, CTR9, GRID1, WASF3, MGAT4C, WDR75, FITM2, MINAR1, CNTN2, SSTR4, MIB2, ANK2, CRTAM, APOA5, ITGB1, CALM1, CHAD, NDRG4, CPT1A, TFR2, C6orf89, HYAL2, CCDC136, NADK, FLCN, PRKCD, DSG4, VPS53, SCN1B, SLC25A5

Column: peerj-13-20467-s006.xlsx-c5_go_v2023_2_Hs_symbols-Unnamed_105
Genes (1438): TYROBP, C4BPB, PTN, BRPF1, TBXT, SLC26A11, NOS1, KDM6B, CD80, SLC26A7, CNTN4, SERPINB9, TAF1D, MYD88, KIF23, ARID4B, MMRN1, RSU1, PCDHA5, GTPBP1, CX3CR1, CASP8, PTGES, NLGN4Y, RDH11, COTL1, SASH3, KCNN4, REG3A, MIS18A, PLSCR3, BDKRB1, HSPA1B, LRRC24, LCK, HNRNPU, USP16, FARS2, TIAM1, SMPD2, SRRD, CPT2, ZEB1, HLA-DQA2, RPL34, CRAT, LGALS8, VEGFC, SRPK1, TLL2, UBR3, TACR1, PRKCZ, MMP3, PTPN23, ARF6, TKTL1, SIK1, LOXL3, ATP5MG, PNPLA1, MAT1A, NKX2-5, NET1, PLA2G4E, TNXB, SARDH, FLAD1, SLC8A2, BANP, BFSP1, DDX20, CAPN3, ARRDC4, FOSL1, CDK5RAP1, MAP3K7, RYK, SNX16, MYF6, KCNQ1, RAB21, MTNR1B, OGT, LAMP3, IL13, FGF1, GALNT15, PSMB7, RARA, DROSHA, GSTM4, ST3GAL4, SLC2A12, SLC22A12, SIK2, TINAG, INTS3, PPP3CC, ATP9B, TRNP1, DIS3L2, TNF, PDE8B, NR1H4, MYO19, NDUFS1, WDR43, CSDC2, PPP1R15A, ARHGAP27, DDI2, GABRG2, IHH, CHMP5, COA8, CDO1, GHRL, TPR, GPNMB, RGS9, P2RY4, ZNF423, PIRT, KIF2C, SCARB2, ALG1L2, RNF10, SLC27A4, LAMP1, FCN2, DSCAM, MTCH1, CADM4, NLRP5, POLR2F, FMNL1, PAWR, GNB5, CLU, PINK1, C2CD2L, IL5, MTA1, CX3CL1, CCP110, NEU1, PRICKLE1, ZMYND8, BTG2, GRP, CCL3, DCLK1, DDX47, KDR, LIN28A, ARID5A, SLC23A1, CPLX2, SOS1, FBP1, SHQ1, EBF4, ICAM2, GSK3A, LIPI, SART3, CRY1, EZR, CCNB2, PLCE1, FLNA, UBN1, H6PD, MTHFS, FCN1, GALNT9, ITGAL, MBTPS2, DIAPH2, ZSWIM8, SLC25A16, DIAPH1, WRN, RAB11B, ATXN10, SMARCA2, AXL, ATP8A2, PLA2G5, RNASE3, DHRS3, VPS54, SSH1, PDLIM4, VGLL4, RNF115, PDK3, CDK5, CLGN, AWAT1, HTD2, RBM38, IL12RB1, SLC26A3, SSTR5, IL12A, SLC22A1, GPR88, MRPS33, NDST4, SLC4A5, FSHR, TLCD3B, KCTD17, ATG13, MARVELD2, HLA-G, CAMKK1, RAC1, DEFB118, ADCY7, MEF2D, AKR1C1, DBNL, BTG1, CLDN1, PRKN, PRKG1, SLC30A5, NCF1, TAPBP, WASL, EFNB1, DERA, CHKA, EPHA5, RAB3GAP1, BRCA2, EPO, MAPK8, HMGCS1, LAMP2, BRSK2, SIRT6, CHD7, XPO1, FGFBP3, BCL3, DLG1, EPB41, CEP290, GATA3, CFLAR, SDS, HOXC6, PGK2, GH1, SEC61A1, NRIP1, ZP3, TRIM54, APPL1, SRP9, IRS1, MYH9, RET, SMCP, ITGA2B, BAG3, PRKD1, MTMR4, SYK, MCTS1, FTSJ1, CD109, BAIAP2, PID1, TMEM79, PPP6R2, FKBP1B, COL11A1, CRB1, PI4K2A, CDCA2, TAFA1, VRK2, PTPRN, CTLA4, GNA13, IAPP, SMAP1, MAP3K1, RANGRF, SLC43A3, JAG1, SCN2A, SERPINA3, DRD3, DKK2, PIERCE1, ATAD3C, TMED7, CGNL1, LDHD, IL1B, SPINK2, SLC36A3, CCND3, SPAG16, HVCN1, RCC1L, DAZAP2, RAP2A, USP37, INO80, SLC24A4, NDUFB5, RAD51, APOC1, PIK3R4, HNRNPL, EFTUD2, GRAMD1A, ISL1, LHX1, DOLK, SH3RF3, ZMPSTE24, NLGN3, FZD9, ELF3, PMP22, EMX2, SIN3A, GRB7, EXOSC6, SETD2, SLC25A31, BFAR, IL20RA, CPNE6, MSL1, NSG1, CDK1, NTF3, ARRB2, PSPC1, CALR, GCLM, CAMP, CSRP3, ZEB2, JMY, MARK4, PSEN1, CEP295, CLCN5, RDH16, TMEM33, YTHDF2, SKI, CMTM8, RPS6KA6, PLCD4, AMPD1, TONSL, DERL3, COX7A1, NNMT, CDX2, RAE1, SLC12A7, PAFAH1B1, NEBL, CES1, CSHL1, RIMS4, TET1, FAM20C, NRP1, SMARCD1, EPHA2, SOSTDC1, CFHR2, B3GALT6, DNM3, SLC17A3, COL4A1, PHLDB2, CHRFAM7A, SLC26A6, CCT6A, PDLIM7, GABRD, MAGED1, MAD2L1, CDHR2, F2, SLC9A1, NTN1, GABARAP, ITGB3, HUS1, PIK3R2, TYRP1, LLGL1, RBM25, OR12D1, SLC24A2, TACSTD2, SPTA1, FZD1, RPS6KB1, TRMT11, WNT7A, CHEK1, PTPRC, HAO1, CALM2, ATRAID, TNFSF14, NEDD9, FGF13, CIROP, PROM1, PSMD10, LAG3, MFSD2A, SH2B2, NRXN3, PDX1, CHMP3, ARHGAP32, RAB3A, BCR, NOG, ARSB, COL22A1, FOXG1, F2R, CUX1, SRC, ATXN3, ITPKC, DNAJC15, CDH13, RIMOC1, FXYD1, DTX1, NKX3-1, NEK2, ST8SIA6, TMEM178A, FOXJ2, DMRT1, SCRIB, GDPD5, LRRTM2, TAP2, TRPA1, GRIA1, USP48, ATG5, RNASET2, ARL5A, NR1D1, SIX1, MYLIP, TTBK1, RUVBL1, LEP, PAGR1, ZW10, KIF11, GATD1, CPEB1, MAPT, TBL1XR1, RP1L1, TMEM100, BRCA1, PPAN, NKX6-1, SAG, ZNF830, ITGB7, TRAF7, PTGES3L, FUT3, PYCARD, SMAD7, EOGT, ANK3, MRPS31, PLA2G4F, NFIB, NDNF, SMO, NR2E1, PAIP1, TAF6, TPM1, INO80D, VAMP8, PDK1, DUSP7, INCENP, GOLPH3L, HECW2, CDK4, KLRK1, SOX8, KCNH2, SNCAIP, FCER1G, HABP4, BMP6, EDNRB, PDGFB, MRPL22, COPG2, RPL18, ATP5PF, SPIRE2, IFNA13, ATF1, LMOD1, BDKRB2, HAT1, ADIPOR2, GNGT1, IL19, RYR1, NSMCE3, HLA-E, GHRHR, PPP1R9B, SZT2, BLM, KCNH8, CLSTN1, BMAL1, UBL5, ITGAM, PTGIS, MFGE8, KNTC1, ATP5MF, HADH, PLA2G1B, MITD1, DEDD2, PRDM16, WASF2, CS, OR1S1, UBE2V2, SMARCD2, USP15, DMAC2, NAV3, DDIT3, AZU1, EGLN3, SDHD, DYNC1I1, SREBF1, PFN1, SEMA4A, LPAR3, MAPKAPK5, DISP3, COL4A2, HABP2, SERPINA5, PIP5KL1, CSNK2A2, LRFN4, POM121C, EPS8, WNT3A, GLTP, LRTM2, CFB, CD4, SLC32A1, CNOT6L, CHADL, CRADD, PLN, MIF, CUL5, LRRK2, TBX3, ATL1, BMP7, CXCR3, KCNA5, GLIS2, CEPT1, WNK2, DOCK5, OXR1, VSTM5, IFNA14, FADS1, GHITM, WNT7B, LIMA1, COL9A1, DCAF1, ACVR2A, TGFBR1, SRSF3, CACNG3, RREB1, MIDN, WAS, NUDT16L1, FBH1, GATA4, GPATCH11, PTEN, EFNA5, UMOD, PTGES3, TRPV1, PKMYT1, SEMA3G, MAG, ATP6V0A2, TEX14, APPL2, EGFR, ASIP, H2AC7, NUF2, ATF5, SOCS1, PDHB, CCDC120, MT3, DHFR2, TNFSF10, DGKA, GABBR1, CYBRD1, NOVA2, SMARCD3, KCNA2, LGALS3, NIPBL, SMAD6, FST, HIP1, RAP1B, HDHD5, SPG11, MYO5B, RAB29, EXOC2, SUMO1, COX10, FBXO48, NFASC, WNT4, ROCK2, KBTBD8, MBD2, TAF10, NAGLU, CACNA1S, MAFB, ATP7A, IFNA7, NIPSNAP2, GLI3, BARHL2, SYNGR4, TAOK3, SEC22B, UBIAD1, MAD1L1, DEK, ASAP3, PPP2R1A, NAF1, SERPINE1, PLK3, LARP1, HBQ1, LAMC2, ATP13A1, IZUMO1R, H4C11, KCNJ11, FAM107A, FHOD3, CLCA1, RPL6, PPP1R12A, STIMATE, WTAP, CYFIP2, POLH, PTK2, HMX3, PHB2, ALOX15, DBH, LETMD1, ORM1, NDC80, SPRTN, CCR7, FEZ2, CUL3, SLC25A24, BAIAP2L1, C1D, SIRT2, GRK2, KCND3, CMA1, KCNA3, TIRAP, OXSR1, KCNK18, CARD8, NDUFS6, FETUB, KRTAP10-6, SMPD3, RICTOR, LASP1, UBXN10, SLAIN2, RFTN1, PCDH15, TRADD, STAT3, FLII, CAMK2B, CELA1, CABP1, CDH11, IDO1, BIRC3, PRSS56, IGFBPL1, CTPS1, GCDH, SGSH, CADPS, KDM1A, RASGRP4, DCDC2B, POU4F2, CD163L1, ARHGAP5, TICAM1, OSBPL2, EGF, EDN1, FFAR4, FKBP4, VASH2, KMT5A, DNAI2, CCL15, TRAIP, GPR35, FEN1, CHMP4B, HDAC3, TMOD4, FGF2, ENO1, ASS1, CCNF, DLX2, EMD, GRID2, GAMT, MEIOC, LYN, NODAL, TP73, DNASE2, DLG3, GABARAPL2, PYDC2, DUOXA2, HEG1, RPS14, MSX1, SLC38A8, PIK3CG, CEP20, HBA2, UFL1, CENPX, ITM2A, PDGFC, CAV1, FOXO4, ATP6V1H, PMM1, BNIP1, TESC, ZNF580, MAP3K13, TUBD1, CAMK2A, GNB2, GEMIN7, GP9, IRF1, FGF9, NR0B2, LTC4S, ARPC3, CREB1, APH1A, IRAK2, NCAPD3, PHKB, ATP4B, IFNA16, VAV3, WDR1, MAP2K1, YY1, TNR, HMGB1, ARPC2, FGF21, HSPA5, ERCC3, KIF1A, MYCBP2, IGF2, HLA-DQA1, CHMP2B, HOOK1, C10orf90, PLK1, BMPR2, FOSL2, PRDM12, OR13C8, NUDT7, NDUFA8, PAX8, MUS81, WDR5, XRCC5, PTCH1, FCGR2B, PKD2L1, ARID5B, CDKL1, GPER1, CHD1L, PLXNA4, NPHP4, PLD3, IER3IP1, ARIH1, RHEB, OGDH, GPR37, CUL4A, ELANE, EML3, CORO1A, CBFA2T3, EPHB2, BRD4, CASR, ITPKB, ARHGAP6, CSF2, AVPR1B, TRAF3, BTBD10, CENPC, IL17F, GIMAP2, IER3, ITGB4, LDLRAP1, RHOA, FUT7, SLC6A12, NKX2-3, FADD, OSGEPL1, MGAT4D, STX7, BOLL, FYN, USP31, IFIT3, MYLK2, FBXO5, CCDC187, CXCL9, DRD2, ERBB2, DAB2IP, CNN2, TIPARP, ITGA3, RAB6C, EDIL3, CSNK2B, PLCB2, NKX2-1, CCNT2, TBX2, SHLD3, IQSEC1, BBS7, GRIK5, IPO9, MTG2, IFT52, CAMK1D, SHANK1, COG5, DNAAF2, CRABP2, PITPNA, SLC39A1, DNA2, YJU2, GPSM1, OSR1, VPS33B, BCAS3, PEX14, CD81, MCM6, TUBG1, RPS3, IRS4, C1QBP, NF1, MYH11, IKBKG, EMILIN2, SNAP47, RAC2, MKRN1, EEA1, CROT, TREM2, CCL22, VIL1, CAND1, EIF4E, CLEC6A, POM121, BABAM1, CHRNA5, LIF, MUSK, JUP, PRPF40A, ASPM, DHX36, TAOK1, GALK1, IL4, TGFBR2, LRRC32, DHFR, PHF1, CD2AP, DLG5, RABEP1, GIPR, LAMA5, CCDC136, RFX4, PAPLN, SLC30A8, PRKAA2, MTOR, KAT6B, CCDC42, CSF1R, ALKBH3, SLC26A2, CXADR, BPTF, EVI5L, NLRC4, PTPN3, CAV3, GAL, SELENOF, FOXF1, KEL, CBARP, CDK16, ASAP1, OSMR, RNASE6, LRRC7, ANG, ATP7B, FMNL3, WNT11, SULF1, HIF1A, CCNL1, ERFE, DLC1, BRF1, PLCZ1, KIF20B, F2RL1, SOD1, ATP6AP1, CD83, SLC25A15, HNRNPA1L3, PTH, RIOK3, PRKAA1, LMAN1, PPARG, SMARCB1, LGI1, TEC, HYCC1, DOCK2, TAF12, GPR15LG, BAZ1B, B2M, SMC3, ZDHHC8, MAPK8IP3, FLCN, CD74, LSM6, GJA5, HDAC8, CLOCK, EEF2K, GFER, CDCA8, FHL1, GCG, FURIN, FLOT2, PMEPA1, NEDD1, CUX2, PARP1, AVPR1A, RARG, ITK, AKR1B10, CAPN2, PDGFRL, DNAAF19, PMAIP1, DDIT4, SHLD2, DNTT, PHB1, BBC3, TAF7L, MED1, PLA2G3, DNAH8, KCNJ2, IL6, RAB20, BYSL, MYH2, CCL2, PROX1, LCLAT1, RBBP8, HMGB2, CAPRIN2, CD9, RMI2, CIRBP, YEATS4, EIF4ENIF1, BACH1, MMP24, CPLX1, PLS3, IGFBP4, DUSP3, CD200R1, CACNB3, REST, CDKN2A, CLN5, SLC35D3, CHMP2A, CRIPTO, MAP2K5, CBS, GALP, CTSS, RUFY3, FGR, GREM1, SLC39A8, CNTNAP1, ATG2B, MAP1LC3A, BUB1, GNL3, POLR3H, TDP2, ENTPD7, TLR9, NPM1, STX11, E2F7, RARB, SLC27A1, EFNB2, KANK1, CPNE9, URI1, IPMK, C11orf65, CCK, GPR37L1, ERI3, SPACA5B, MMP12, LAPTM5, KCNH4, TMTC3, GORASP2, GGA1, BAX, NME5, FRAS1, IFNG, MRE11, EPHB1, CDK2AP2, HP1BP3, PLB1, CD3D, MAST1, CCND1, ARHGAP44, RAB5A, CD36, PMS2, WNT5A, ATPAF1, MALT1, HSP90B1, TH, PTGS2, SLC39A11, CDA, SIX2, INHA, RAPGEF2, CENPE, ATP6V1C1, CRYAB, SCARA3, CDC14C, ZNF16, TIMM9, MOB4, P2RY12, STOM, LYPLA1, HOXD8, EHD1, GPR4, USP14, SOAT2, GALNT16, HYDIN, TMEM41B, E2F2, STATH, PPFIA1, LEF1, C5AR1, LCMT1, CALM3, MTMR2, MAPRE3, GLP1R, BRSK1, CREB3L3, GNG3, NOP10, CCDC134, EIF4G3, DPYSL3, ATP6V1G3, CARD9, CDC14A, BTN3A2, MTFR1L, C4A, IK, CLCF1, YAP1, FKBP1A, LETM1, CDK17, EPS8L2, EEF2, BAG5, KCNS2, SPTLC3, CD22, BHMT, PENK, CD86, HACD2, ZWINT, NTRK2, ARHGEF6, NOS3, RAB27B, IDI2, RNF168, HACD3, MAPK1, CC2D1A, CDH5, SLC16A1, ATF6, PNPLA4, IDE, DMD, GOLPH3, DDR2, CTSG, GIPC1, TRIAP1, NCOA4, APRT, NXF2B, CYP7A1, CFAP61, ZFAND1, TIMM22, MDK, TRAM1L1, MCTP2, KRIT1, BPNT1, FZD6, CCDC14, CST9L, SMYD3, ECSCR, N4BP2, COX6C, BNIP2, UTRN, DDX6, POLE2, PLXNA3, SHH, PPARD, CHGA, CDK2, CLEC16A, HLA-DRB1, ATP2A3, DNAJA3, PLCH1, RB1, CDC42EP1, HTR2A, GDF3, LLGL2, CTDSPL2, BANK1, EQTN, CCNO, CD40, DAG1, SAFB, MYO1D, MLX, BECN1, CTHRC1, DPEP2, VPS52, PDK2, PRKCB, FOXJ1, SMG9, P4HB, SPEF1, FXN, ESPL1, ST8SIA2, BCAP31, ECHDC2, MADD, SLIT2, KAT5, MUC2, NHLRC1, KIF5B, NUP98, CPAP, BSPH1, SMARCAD1, STAT6, SHOC2, PTPN22, MDH2, UCHL5, OR8H1, SOST, EFNA1, NEURL1, CFL2, S1PR1, SLC4A3, HSD17B12, UVRAG, CATSPER2, SYN1, CCAR2, CECR2, FASLG, NFE2L2, PDE8A, LCA5L, DAGLA, GOLGA2, CD33, HMCN1, MCM3, SPICE1, KRT74, WASHC2C, CHRM4, VPS33A, OCLN, ATP2C1, TMF1, CNTRL, TEK, RGS2, TRAF3IP2, RPA4, LTBP3, CC2D2B, LCE3E, CYTL1, LRP5, PLXNB2, RNF19A, PCK2, LPIN1, DEPTOR, SLC8B1, AVPR2, SHC1, ULK2, ITGB2, PELI1, TM7SF3, CYP2C9, SOX9, DTL, HEBP1, CACNG6, KMT2D, THBS1, TCP11L2, CCBE1, RPS6KA5, CCL14, KLF2, GBX2, DUSP1, TBXA2R, HDAC2, PIGR, SULT1A1, CSF1, P2RY1, FLT1, TLR3, PPARA, PRKCE, MYH3, ST8SIA5, FER, PROKR1, NDP, RAF1, PRMT3, RACK1, NDUFA5, RPS4Y1, RAPGEF4, ATP5F1A, GNA11, EXTL3, BCAR1, MYH14, BMF, SOX4, VAMP2, TRMT10B, ELOC, CHP2, HIPK2, METTL27, FIRRM, MFHAS1, CTNNBL1, NOMO1, GAS6, CHRNA6
